Paper: PMC1435870
Source: Rummagene, which extracts columns of genes from supplementary tables. Genes are given as human symbols even where the study used another organism, and not in the table's order.

Column: 1477-5956-4-4.nxml--Gene_name
Caption: were subsequently identified as protein disulfide isomerase A3 (PDI-A3) and stathmin (up-regulated 4 and **1**)  Proteins differentially expressed in AZT-treated K562 cellsHSPD1GRP58NME1STMN1SOD1
Genes (5): STMN1, HSPD1, SOD1, PDIA3, NME1
